Gene lists read by software from the paper's tables and supplementary files (Rummagene). Names were converted to human gene symbols, whatever the organism studied; row order is not kept.

Genes (47): ACTB ACTG1 APOE B2M CLU CST3 DBI DHFR EEF1A1 EIF1 FTH1 FTL GAPDH H3-3B HSP90AA1 HSP90AB1 MARCKS MT-ATP6 MT-CO1 MT-CO2 MT-CO3 MT-CYB MT-ND1 MT-ND2 MT-ND3 MT-ND4 MT-ND5 MT2A MT3 PTMA RPL13 RPL15 RPL19 RPL28 RPL41 RPLP1 RPS15 RPS19 RPS27A SPP1 TMSB10 TMSB4X TUBA1A TUBA1B UBB UBC VIM
Column: 41588_2025_2167_MOESM2_ESM.xlsx-TableS2-Supplementary_Table_2_Malignant_metaprogram_gene_lists

Genes (46): BEST3 CADM2 CDH20 CHD7 CHST11 CNTN1 CSMD1 CSMD3 DCC DSCAM DSCAML1 EPN2 ETV1 FGF14 GALNT13 GLCCI1 GRIA2 GRID2 GRIK2 GRIK3 HIP1 IL1RAPL1 KCND2 LHFPL3 LRRC4C LRRN1 MAP3K1 MDGA2 MEGF11 MMP16 MTSS1 NRXN1 NXPH1 OPCML PCDH15 PID1 SEMA5A SERINC5 SEZ6L SLC24A3 SLC2A13 SMOC1 SNTG1 TNR XKR4 XYLT1
Column: 41588_2025_2167_MOESM2_ESM.xlsx-TableS2-Unnamed_1

Genes (45): ANLN APOLD1 ASPM ATAD2 BRIP1 CENPE CENPF CENPI CENPK CENPP CEP128 CIP2A CIT DIAPH3 DTL ECT2 EZH2 FANCA FANCI HELLS KIF14 KIF15 KIF18B KIF4A KNL1 KNTC1 LMNB1 MELK MIS18BP1 MMS22L NCAPG NCAPG2 NOSTRIN NUSAP1 POLQ PRIM2 RFC3 SMC4 SPC25 STIL TMPO TOP2A TPX2 XRCC2 ZGRF1
Column: 41588_2025_2167_MOESM2_ESM.xlsx-TableS2-Unnamed_2

Genes (45): ADCY2 ADGRV1 AGBL4 AHCYL1 ANOS1 AQP4 ARHGEF4 ASTN2 BMPR1B CADPS CD44 CFAP54 CTNNA2 DCLK1 DNAH7 DPP10 ENTREP1 F3 FMN2 GFAP GLIS3 GPC5 GRAMD2B ITPKB ITPR2 KCNN3 LIFR LRIG1 NEBL NKAIN3 NRG3 NTM NTRK2 PACRG PARD3B PITPNC1 PLEKHA5 RFX4 RGMA RNF19A RYR3 SLC4A4 SORBS1 TNC WDR49
Column: 41588_2025_2167_MOESM2_ESM.xlsx-TableS2-Unnamed_3

Genes (45): ADCY8 ADM AKAP12 ANGPTL4 ANKRD28 ARRDC3 BNIP3L CA12 DNAH11 EGLN3 EPAS1 ERO1A ESYT2 GBE1 GRB10 HILPDA HSPA9 IARS1 IGFBP5 INSIG2 ITPR1 KDM3A MEF2A MYO1E NAMPT NDRG1 NPAS2 OXR1 P4HA1 PAM PDK1 PFKFB4 PFKP PGK1 PLOD2 PRELID2 RNMT SCARB1 SLC22A23 SLC2A3 SLC39A14 SORCS3 TCAF2 UBC VEGFA
Column: 41588_2025_2167_MOESM2_ESM.xlsx-TableS2-Unnamed_4

Genes (45): ABCC3 ACTN1 ADAM12 ADAMTS9 ANXA2 ARSJ BCAT1 CADPS CD44 CHI3L1 CLIC4 CSMD2 ELL2 EMP1 FAM20C FAM78B FRMD5 GALR1 GAP43 GRB10 HIVEP3 HRH1 IGF2BP2 IL1RAP ITGA3 ITGA7 JAG1 LONRF2 LYST MAP1B NAMPT NIBAN1 NRP2 OSBP2 PGM2L1 PHC2 SAMD4A SERPINE1 SLC4A7 SPOCD1 TNC VAV3 VCL VMP1 WWTR1
Column: 41588_2025_2167_MOESM2_ESM.xlsx-TableS2-Unnamed_5

Genes (45): ANK3 ANKS1B BCL11A CEMIP2 CERS6 CLSTN2 CNTNAP5 CRACD CTNNA2 DCC DCLK1 DCX DSCAML1 ELAVL4 ERBB4 FRMD4A GSE1 HECW1 KALRN KCNH7 MAML3 MARCHF1 MTSS1 MYT1L NEDD4L NRXN1 NRXN3 PAK3 PLCB1 PLXNA4 PTPRN2 PTPRS RND3 ROBO2 SETBP1 SEZ6L SLAIN1 SOX11 SOX4 STMN2 THSD7A TOX TOX3 UNC79 XKR4
Column: 41588_2025_2167_MOESM2_ESM.xlsx-TableS2-Unnamed_6

Genes (47): ACSBG1 ADAM19 ADAMTS9 AGMO ALK ARHGAP26 ATP13A4 CDH20 CDH4 COL23A1 COL25A1 CPNE4 DGKG DGKZ DISC1 DLGAP1 EGFR ELOVL2 ETV1 FAT3 GNG7 GRIA1 GRIK1 HIVEP3 KCNIP1 KLHDC8A KLHL29 KLHL4 LAMA2 LHFPL3 MEIS1 MEOX2 PDZD2 PTPRJ RGS6 RHOJ RYR3 SEC14L1 SEMA5A SEZ6L SHROOM3 SLC1A2 SLC24A3 SLC4A4 SPRED2 TRPM3 VAV3
Column: 41588_2025_2167_MOESM2_ESM.xlsx-TableS2-Unnamed_7

Genes (49): AGBL4 ANKS1B ATP8A2 CACNA1B CALN1 CCSER1 CDH13 CDH18 CNTN5 CNTNAP2 CSMD1 CSMD3 DAB1 DLG2 DLGAP1 DLGAP2 DMD DPP10 DSCAM EYS FGF14 FRMD4A GALNT17 GALNTL6 HS6ST3 IL1RAPL1 IQCJ-SCHIP1 KCNIP4 LRRC7 LRRTM4 MACROD2 MYT1L NEGR1 NKAIN2 NRG1 NRG3 NRXN3 OPCML PTPRD PTPRT RALYL RBFOX1 RIMS2 RYR2 STXBP5L SYN3 SYT1 TENM2 ZFPM2
Column: 41588_2025_2167_MOESM2_ESM.xlsx-TableS2-Unnamed_8

Genes (43): AFF3 ARF4 BET1 BNIP3L CALU CCPG1 CPED1 DMGDH EIF2AK3 ELP2 GBE1 GFPT1 GPC5 HBP1 HM13 HSPA5 HSPA9 HSPD1 HSPH1 IARS1 LARP1B MDM2 MORF4L2 NIBAN1 NOP58 PMM2 RNMT RPS27L SEC24D SEC31A SEC61A1 SLC38A1 SND1 SQSTM1 SRP54 TBC1D15 TBC1D23 TXNRD1 UFM1 USP36 WARS1 XPOT YARS1
Column: 41588_2025_2167_MOESM2_ESM.xlsx-TableS2-Unnamed_9

Genes (49): ACSL1 ADAM28 AOAH APBB1IP ARHGAP15 ARHGAP24 ATP8B4 BMP2K BNC2 CD163 CD74 CHST11 CPM CYRIB DOCK2 DOCK4 DOCK8 ELMO1 EPB41L3 FMN1 FRMD4A FRMD4B FYB1 INPP5D IRAK3 KCNQ3 LDLRAD4 LRMDA MAML3 MARCHF1 MEF2A MEF2C MERTK MGAT4A MSR1 MTSS1 PALD1 PLXDC2 PRKAG2 PTPRC RBM47 SAT1 SFMBT2 SLC11A1 SLCO2B1 SSH2 ST6GAL1 TBXAS1 TLR2
Column: 41588_2025_2167_MOESM2_ESM.xlsx-TableS2-Unnamed_10

Genes (45): ADGB AGBL4 ARMC2 ARMC3 CCDC30 CCDC40 CEP126 CFAP157 CFAP210 CFAP299 CFAP43 CFAP52 CFAP54 CFAP61 CFAP73 DCDC1 DNAH11 DNAH12 DNAH6 DNAH7 DNAH9 DNAI4 DNAI7 DRC1 DTHD1 DYNLT5 ERICH3 FHAD1 HYDIN LMNTD1 LRGUK NEK11 PACRG RFX2 SERPINI2 SPATA17 TEKT1 TMEM232 TOGARAM2 TSGA10 TTC29 TTLL9 VWA3A WDR49 ZBBX
Column: 41588_2025_2167_MOESM2_ESM.xlsx-TableS2-Unnamed_12

Genes (49): APLP2 ATP1A1 ATP1B1 ATP6AP1 BASP1 BSG CALM1 CALM3 CAMK2A CAMK2N1 CHGB CLSTN1 CREG2 DKK3 ENC1 FAIM2 GABRA1 GABRB2 GAPDH HSP90AA1 HSP90AB1 HSP90B1 HSPA5 IDS MAP1B NEFL NPTXR NRGN OLFM1 PCSK1N PGRMC1 PRNP PSAP RTN1 RTN3 SARAF SERINC1 SNAP25 SPARCL1 STMN2 SYT1 THY1 TSPAN7 TUBA1B UCHL1 VSNL1 YWHAB YWHAG YWHAH
Column: 41588_2025_2167_MOESM2_ESM.xlsx-TableS2-Unnamed_13

Genes (50): ABHD3 ACSL3 AFF1 AHSA1 ATP2C1 ATP6V1A BNIP3 CACYBP CCT4 CECR2 CHORDC1 DNAJA1 DNAJB1 DNAJB6 DPM1 FDFT1 FXR1 HMGCR HMGCS1 HSP90AA1 HSP90AB1 HSPA1A HSPA1B HSPA4 HSPA4L HSPA6 HSPA9 HSPB1 HSPD1 HSPH1 ING3 INSIG2 JAM3 MBNL2 MEST MSMO1 NDRG1 NOP58 P4HA1 PLOD2 PPP2CB SERPINH1 SLC2A3 STIP1 TCP1 UBB UBC UBE2B USPL1 YWHAG
Column: 41588_2025_2167_MOESM2_ESM.xlsx-TableS2-Unnamed_14

Genes (53): ABCA13 ABTB3 AHNAK2 ALPK1 ALPK2 ANXA1 BNC2 C1R C3 CCL2 CHI3L1 CHI3L2 COL14A1 COL1A1 COL1A2 COL5A1 COL8A1 CP DOCK5 EBF1 EFEMP1 F13A1 FBXO32 FLNC GRIP1 HLA-DRB1 HMGA2 IL1R1 LTF MCTP2 MET NABP1 NNMT NRG3 PALMD PHLDB2 PLCG2 PLCXD3 POSTN PPFIA2 PRICKLE1 SEMA3C SERPINE1 SLCO3A1 SLIT2 SPEF2 SULF1 SYNM TGFBI TNFSF14 TPD52L1 TRIM38 TUSC3
Column: 41588_2025_2167_MOESM2_ESM.xlsx-TableS3-Supplementary_Table_3_Baseline_profile_gene_lists

Genes (45): BRINP1 BRINP3 CA10 CACNA1E CACNA2D1 COL11A1 CSMD3 DPP10 ERBB4 FOXP2 FUT9 GALNT13 GPC5 GRID2 GRM5 KCND2 KCNH8 KCNJ3 KCNQ5 KCTD8 MDGA2 MEGF10 MGAT4C NALF1 NAV3 NEGR1 NETO1 NRG3 PAK3 PAWR PCDH15 PCLO PLCB4 PLPPR1 RGS7 RIMS1 RIMS2 SLC44A5 SLC8A3 SNAP91 SYNPO2 SYT1 TMEFF2 WNK2 ZNF804A
Column: 41588_2025_2167_MOESM2_ESM.xlsx-TableS3-Unnamed_1

Genes (26): AGT AQP4 ATP1A2 BCAN CSMD1 CST3 EGFR ELOVL2 EYA4 FAM181B FOXG1 GAS1 HEPN1 HES6 HOPX HOXB3 KCNQ2 LFNG MEOX2 MT3 OLIG1 SEC61G SEZ6L SOX8 TMT1B VSTM2A
Column: 41588_2025_2167_MOESM2_ESM.xlsx-TableS3-Unnamed_2

Genes (49): ABCA1 ACSL1 ARHGAP24 BMP2K CD163 DAPK1 DMXL2 DOCK4 ELL2 EPB41L3 FGD4 FMN1 FMNL2 FOS GAB2 GBE1 GK HIF1A HK2 IRAK3 KCNMA1 KYNU LRMDA LRRK2 LYN MAML3 MARCHF1 MEF2C NAMPT PLXDC2 QKI RAB31 RBM47 RNF130 RNF144B SAT1 SLC11A1 SLC16A10 SLC1A3 SLC8A1 SRGAP1 SYK TBXAS1 TLR2 TNS3 TRIO UBE2E2 VCAN ZEB2
Column: 41588_2025_2167_MOESM2_ESM.xlsx-TableS4-Supplementary_Table_4_Metaprogram_gene_lists_for_non-malignant_cells

Genes (46): ABCB1 ADAMTS17 AOAH APBA2 ATP8B4 AUTS2 CCL5 CD38 CLNK CTBP2 GAS7 GFOD1 GNLY GNPTAB GSAP HIP1 HIPK2 ITGA1 ITGAE KCNQ5 KLRC1 KLRC4-KLRK1 KLRD1 KLRF1 LDB2 LITAF MAML3 MAPK1 MCTP2 MYBL1 NCALD NCAM1 PDGFD PLCB1 PRF1 PTGDR PTPN12 RAP1GAP2 RIN3 SRGAP3 SYK TGFBR3 TXK VAV3 ZBTB16 ZEB2
Column: 41588_2025_2167_MOESM2_ESM.xlsx-TableS4-Unnamed_1

Genes (47): ABTB3 ADAM19 AKT3 ANK3 ANTXR2 ARID5B BACH2 BCL2 CAMK4 CD226 CDC14A CRYBG1 CSGALNACT1 ERN1 FOXO1 GALNT10 GNAQ IL7R INPP4B LEF1 MCUB MGAT4A MGAT5 MPP7 MYBL1 NELL2 NR3C2 P2RY8 PAG1 PATJ PDE3B PDE4D PHTF2 PLCB1 PRKCA RASA3 RASGRF2 RORA RUNX2 SERINC5 SLCO3A1 SMAD3 SORL1 STK38 TCF7 TTC39C TXK
Column: 41588_2025_2167_MOESM2_ESM.xlsx-TableS4-Unnamed_2

Genes (44): ARHGEF12 BACH1 BATF BFSP2 CTLA4 CTSC DGKH DUSP16 ENTPD1 EPSTI1 FNDC3B FOXO1 GLCCI1 GPHN HNRNPLL ICOS IKZF2 IL2RA IL7 KAT2B LDLRAD4 MAST4 MCF2L2 PELI1 PHACTR2 PHTF2 PLCL1 RTKN2 SLAMF1 SLC12A6 SNX9 SPATS2L STAM TBC1D4 THADA TIGIT TNFRSF1B TOX TRAF3 TRPS1 TULP4 UBASH3B UGP2 VAV3
Column: 41588_2025_2167_MOESM2_ESM.xlsx-TableS4-Unnamed_3

Genes (45): AOAH ARAP2 ARHGAP25 ATP8A1 BCL11B BICDL1 CAMK4 CCL5 CD2 CDK6 CEMIP2 CEP128 COA1 DTHD1 GPR174 GRAP2 GZMA IKZF3 ITGA1 ITGAL JAKMIP1 LCP1 LYST NFATC2 NIN NLRC5 PPP2R2B QTMAN RAB27A RESF1 SAMD3 SFMBT2 SGMS1 SLC4A7 SLC9A9 SLF1 ST8SIA1 STK39 TANK THEMIS TOX TRERF1 TSPAN5 TTN ZFYVE28
Column: 41588_2025_2167_MOESM2_ESM.xlsx-TableS4-Unnamed_4

Genes (50): ACTB ACTG1 APOO B2M EEF1A1 GAPDH MT-ATP6 MT-CO2 MT-CO3 MT-CYB MT-ND3 MT-ND4 PTMA RPL10 RPL11 RPL13 RPL13A RPL14 RPL15 RPL18 RPL19 RPL27A RPL28 RPL29 RPL3 RPL32 RPL36 RPL41 RPL7 RPL8 RPLP1 RPLP2 RPS11 RPS12 RPS15 RPS19 RPS2 RPS24 RPS27A RPS29 RPS3 RPS6 RPS7 RPS8 SERF2 TMSB10 TMSB4X TPT1 TXNRD1 UBA52
Column: 41588_2025_2167_MOESM2_ESM.xlsx-TableS4-Unnamed_5

Genes (40): ABCC4 ARHGAP6 AUTS2 C3 CACNA1A CACNA1D CTTNBP2 CX3CR1 DSCAM ERC2 FAM149A FCGBP FOXP2 GLDN GRID2 HS3ST4 IGSF21 IPCEF1 KBTBD12 KCNIP1 MCF2L NAV3 NCK2 OXR1 P2RY12 PADI2 PLCL1 PTPRG RASGEF1C RTTN SCIN SDK1 SLC2A5 SPP1 ST6GALNAC3 SYNDIG1 TENM4 TLN2 TMEM156 WIPF3
Column: 41588_2025_2167_MOESM2_ESM.xlsx-TableS4-Unnamed_6

Genes (45): ADGRG6 AOAH AZI2 CADM1 CD163 CD163L1 CDK14 CHPT1 CIITA CPM CSGALNACT1 DAPK1 DPYD ESR1 EYA2 F13A1 FCHO2 FNBP1 GLYATL1 GPR155 HLA-DPB1 IQGAP2 ITGA4 MACC1 MCTP1 MDFIC MRC1 MS4A4E MS4A6A PDGFC PLXNC1 RTN1 SELENOP SLC22A15 SLC38A6 SRGAP1 STARD13 STK17B TGFBI TPRG1 TRPS1 TXNIP UTRN VAV3 ZNF804A
Column: 41588_2025_2167_MOESM2_ESM.xlsx-TableS4-Unnamed_7

Genes (47): ACSL1 ATP1B3 B3GNT5 B4GALT1 BTG2 CCL3 CCL3L1 CCL4 CCL4L2 CD83 DUSP1 EGR1 EGR2 EGR3 FOS FOSB FTH1 GBP2 GNA13 H3-3B IER2 IER3 IL1B IPCEF1 IRAK2 JDP2 KLF6 MCF2L2 MCL1 NAMPT NFKBID NFKBIZ NR4A1 NR4A2 NR4A3 OLR1 PDK4 PLEK RGS1 SGK1 SLC2A3 SPP1 SRGN TFRC TPM4 ZFP36 ZNF331
Column: 41588_2025_2167_MOESM2_ESM.xlsx-TableS4-Unnamed_8

Genes (48): ACTB ACTG1 APOE APOO B2M C1QA C1QB C1QC CD81 CST3 DHFR EEF1A1 FTL GAPDH HLA-DPA1 MARCKS MT-ATP6 MT-CO1 MT-CO2 MT-CO3 MT-CYB MT-ND1 MT-ND2 MT-ND3 MT-ND4 MT-ND5 PTMA RPL13 RPL13A RPL15 RPL28 RPL32 RPL41 RPL8 RPLP1 RPS11 RPS15 RPS19 RPS2 RPS24 RPS4X RPS6 RPS8 S100A11 TMSB10 TMSB4X TPT1 VIM
Column: 41588_2025_2167_MOESM2_ESM.xlsx-TableS4-Unnamed_9

Genes (48): ADCY3 ADM ARHGAP10 ARRDC3 BCAT1 BNIP3L CD109 CD83 CHST15 CSTB CTSL CXCL8 ENO1 ERO1A ESYT2 FAM13A FNIP2 GBE1 GPNMB HK2 HMOX1 HSP90AA1 HSPA1A HSPH1 LIMD1 MGAT1 MXI1 MYO1E NDRG1 P4HA1 PAM PDE8A PDK1 PFKFB4 PGK1 PLIN2 RALA RGCC SLC16A10 SLC2A3 SNTB1 ST18 SULF2 TESK2 TNS1 UGCG VCAN ZCCHC2
Column: 41588_2025_2167_MOESM2_ESM.xlsx-TableS4-Unnamed_10

Genes (50): ABCC5 ALCAM APOC1 ARHGAP10 ARID5B ASAH1 ATP6V0A1 BCL2 BCL2L1 CD83 CPM CYTH3 DOP1B EEPD1 EYA2 FAM20C FARP1 FNIP2 GAS7 GLDN GPNMB GPR137B IQGAP2 ITGAX KCNMA1 KLHL6 LGMN LPL MGLL MITF MTSS1 MYO1E OLR1 PADI2 PLA2G7 PPARG PTPRG RASGRP3 RTTN SAMD4A SCIN SLC38A6 SNX9 SOCS6 SPIRE1 SPP1 STARD13 TBC1D2 TPRG1 ZC3H12C
Column: 41588_2025_2167_MOESM2_ESM.xlsx-TableS4-Unnamed_11

Genes (45): ANKH C3 CD14 CD163 CLEC5A CPED1 DSPP ETV5 F13A1 FCGBP HIVEP3 HMOX1 ID2 IER2 IL17RA IL1RAP ITGA4 ITGA9 ITGAM KCNK13 MGAM NCK2 NCKAP5 NEK6 NFATC2 NRP1 PALD1 PRKCA PTK2 PTPRE RTN1 SCFD2 SERPINB9 SLC16A10 SLC2A3 SPATA6 SPP1 SPRED1 STAB1 TGFBI TMEM163 TNFRSF11A TPRG1 VAV3 VSIG4
Column: 41588_2025_2167_MOESM2_ESM.xlsx-TableS4-Unnamed_12

Genes (46): DDX60 DDX60L EIF2AK2 EPHB2 EPSTI1 HERC5 HERC6 HESX1 IFI44 IFI44L IFI6 IFIH1 IFIT1 IFIT2 IFIT3 LAP3 MX1 MX2 MYOF NT5C3A OAS1 OAS3 PARP12 PARP14 PARP9 PDE4B PLSCR1 PNPT1 PPM1K RGL1 RIGI RNF213 RSAD2 SAMD4A SAMD9L SIGLEC1 SP110 SPATS2L STAT1 STAT2 TNFSF10 TNFSF13B TRIM22 XAF1 XRN1 ZC3HAV1
Column: 41588_2025_2167_MOESM2_ESM.xlsx-TableS4-Unnamed_13

Genes (48): AFG2A ASPN ATAD2 ATAD5 BARD1 BRCA1 BRCA2 BRIP1 CCDC18 CENPK CENPP CEP128 CLSPN CMSS1 DIAPH3 DNMT1 DTL ECM2 EZH2 FANCA FANCC FANCI HELLS ITGB3BP KNTC1 LIG1 LIN52 LMNB1 MELK MMS22L NASP NCAPD3 NCAPG2 NSD2 NUP210 OGN OMD POLA1 POLE2 POLQ PRIM2 PRKDC RBL1 RFC3 TOPBP1 VRK1 WDHD1 ZGRF1
Column: 41588_2025_2167_MOESM2_ESM.xlsx-TableS4-Unnamed_14

Genes (50): ADGRB3 ADGRL3 AGAP1 AKAP6 ANK2 CADM2 CLU CSMD1 CTNNA2 CTNNA3 CTNND2 DLG2 DLGAP1 EGFR FBXL7 FRMD5 GPM6B GRID2 IL1RAPL1 KAZN KCNIP4 LRP1B LSAMP MAGI2 MAP1B MAP2 NAV2 NCAM1 NCAM2 NKAIN2 NLGN1 NOVA1 NPAS3 NRCAM PCDH9 PHLPP1 PPP2R2B PTPRD PTPRZ1 RBFOX1 RGS6 ROBO1 RORA SLC24A2 SLC44A1 SNTG1 SOX5 SPOCK1 ST18 TMTC2
Column: 41588_2025_2167_MOESM2_ESM.xlsx-TableS4-Unnamed_15

Genes (47): ANPEP BTG1 CD44 CLEC12A CLEC5A CPPED1 CREB5 DAPK1 DGKD EREG FGR FN1 FOS FSIP1 FYN HIPK2 IL1R2 IL1RAP LDLRAD3 LYZ MARCO MEGF9 NAMPT PID1 PLAUR PLCB1 PRKCB PRKCE PTK2B RGS2 RIPOR2 SLC25A37 SLC2A3 SLCO3A1 SNTB1 ST6GALNAC3 STK17B SULF2 TBL1X THBS1 TMTC2 TPST1 TXNIP UPP1 VCAN XYLT1 ZDHHC20
Column: 41588_2025_2167_MOESM2_ESM.xlsx-TableS4-Unnamed_16

Genes (49): ABLIM3 ADAP2 ANKH AP2A2 ARHGAP18 CABLES1 CD163 CEMIP2 COLEC12 CR1 DAPK1 EDA EPB41L3 EYA2 F13A1 FAM20A FCHO2 GLUL ITSN1 LGMN LYVE1 ME1 MRC1 MTSS1 NAMPT NCKAP5 NRP1 PDGFC PLTP PMP22 PSD3 RBPJ RGL1 RNF149 RNF150 SELENOP SIGLEC1 SLC16A10 SLC9A9 SNX6 SPRED1 STAB1 STARD13 TBC1D14 TGFBI THBS1 THRB TSHZ3 VAV3
Column: 41588_2025_2167_MOESM2_ESM.xlsx-TableS4-Unnamed_18

Genes (48): AMZ1 ATP13A3 ATP1B3 AUTS2 C5AR1 CD44 CREM CTSL CYRIA ELL2 EMILIN2 EZR FAM110B FOSL2 GK GNA12 HIVEP2 KYNU MALT1 MAMLD1 MAT2A MB21D2 MOB3B NAMPT NFKB1 NR4A2 NR4A3 OLR1 PADI2 PAPOLG PLAUR PPARD PTPN1 RGS2 SERINC5 SH3BP5 SIPA1L1 SLC16A10 SPTLC3 STAT4 SYTL3 TFRC TGFBI UBASH3B USP36 VEGFA WIPI1 ZNF331
Column: 41588_2025_2167_MOESM2_ESM.xlsx-TableS4-Unnamed_19

Genes (49): ANXA1 ATF3 BAG3 BCAS2 CACYBP CD83 CHORDC1 CLK1 DNAJA1 DNAJA4 DNAJB1 DNAJB6 DUSP1 FOS GBP2 GPR183 HMOX1 HSP90AA1 HSP90AB1 HSPA1A HSPA1B HSPA6 HSPA8 HSPB1 HSPD1 HSPH1 IER5 JUN KLHL6 MARCKS MT2A MYO1E NR4A1 P4HA1 PPP1R15A PTGES3 RGS2 RHOB RIPK2 SERPINH1 SESN3 ST13 STIP1 TCP1 TECR UBB UBC ZFAND2A ZNF331
Column: 41588_2025_2167_MOESM2_ESM.xlsx-TableS4-Unnamed_20

Genes (47): AFF3 ALOX5 ANK3 AOAH AREG AUTS2 BCL2 CCSER1 CIITA CREB5 CYTIP DTNA FN1 FOCAD GPAT3 HDAC9 HERPUD1 HLA-DPA1 HLA-DPB1 HLA-DRA HLA-DRB1 INSR ITGA4 ITPR1 JAML LCP1 LYST MGAM NIBAN1 NLRP1 OGFRL1 PAK1 PALLD PCNX2 PELI2 RPS6KA3 RTN1 SEL1L3 SORL1 ST18 STK17B TENM4 TNPO1 TPST1 TRERF1 USP53 VASH1
Column: 41588_2025_2167_MOESM2_ESM.xlsx-TableS4-Unnamed_21

Genes (44): AUTS2 CADM1 CAMK2D CCDC126 CCSER1 CD226 CLEC9A CLNK CPVL DENND1B DYSF ENOX1 FGL2 FLT3 FMNL2 FNIP2 GNAO1 HDAC9 ID2 IDO1 KCND3 KIF16B LDLRAD3 MYO1D NCALD NCKAP5 NEDD9 NEGR1 NLRC5 PLPP1 PPM1H PTK2 RAB7B ROBO1 SAMD12 SHTN1 SLC24A4 SLC9A9 SNX3 THRB TOX VAC14 WDFY4 ZNF366
Column: 41588_2025_2167_MOESM2_ESM.xlsx-TableS4-Unnamed_22

Genes (47): ADGRB3 AFF3 APP BCL11A CARD11 CCDC50 CD2AP CLEC4C COBLL1 COL24A1 COL26A1 CUX2 DACH1 EPHB1 ERN1 EXT1 FHIP1A GRAMD1B INPP4A IQGAP2 IRF4 IRF8 KCNK10 MAPKAPK2 MDFIC NIBAN3 NRP1 PACSIN1 PDE4B PHEX PLAC8 PLXNA4 PMEPA1 POLB PTPRS RGS7 RHEX RUNX2 SCN9A SLC15A4 SLC20A1 SLC35F3 SUSD1 TCF4 UGCG ZDHHC17 ZFAT
Column: 41588_2025_2167_MOESM2_ESM.xlsx-TableS4-Unnamed_23

Genes (48): ACTB AGT APOE AQP1 AQP4 ASPNAT ATP1B2 B2M CALM1 CD63 CD81 CLU CST3 DHFR FTH1 FTL GAPDH GJA1 GPR37L1 GPRC5B HSP90AA1 ID4 ITM2B ITM2C MT-ATP6 MT-CO1 MT-CO2 MT-CO3 MT-CYB MT-ND1 MT-ND2 MT-ND3 MT-ND4 MT-ND5 MT3 PLP1 PRNP PSAP S100B SPP1 SYT1 TMBIM6 TMSB4X TMT1A TUBA1B UBB UBC VIM
Column: 41588_2025_2167_MOESM2_ESM.xlsx-TableS4-Unnamed_24

Paper: PMC12081307 (part 1 of 2)
